Gene lists read by software from the paper's tables and supplementary files (Rummagene). Names were converted to human gene symbols, whatever the organism studied; row order is not kept.

Genes (5): ACTB, DPYSL2, GAPDH, LHFPL6, TWIST1
Column: AGE-53-203-s001.docx-0-Primers
Caption: Primer Premier 5.0 (Premier Biosoft International, San Francisco, CA, USA) and listed in Table **S1**  Figure S1‐S2‐Table S1‐S2  Click here for additional data file

Paper: PMC9303709
